Paper: PMC5409503 (part 2 of 2)
Gene lists read by software from the paper's tables and supplementary files (Rummagene). Names were converted to human gene symbols, whatever the organism studied; row order is not kept.

Column: NIHMS71696-supplement-Supplementary_Tables.xlsx-Supplementary_Table_10-Unnamed_5
Caption: 287 and 665 CIS from the PSB and PISB skin tumors (Table 1 and **Supplementary Tables 1-7**)
Genes (110): PKP4, TNPO1, KREMEN1, SMARCAD1, MDGA2, OFD1, SMURF2, EXOC4, DMXL1, SMAD2, DACH2, BPTF, IRF2, TGFBR2, ACVR2A, ORC1, CDC42, NCOR1, PRDM2, RASA1, GNA13, EPHA5, UBR3, CHD1, HDLBP, ZMYM4, MAP3K1, MACF1, RPS6KA3, HDAC9, LRRK1, UQCRC2, PHF3, JARID2, ZFHX3, ZC3H11A, BAZ2B, AGFG1, GAB1, COP1, ZNF407, SPOP, DIAPH1, MGA, KDM5B, GALNTL6, ADAM10, CHD2, RBM47, CDC27, CUL3, NCOA6, DIP2C, HNF1B, ATP2A2, EIF3H, PHIP, ERBIN, GSK3B, USP25, G3BP1, GRM5, PTPRD, SETD5, CSPP1, UGGT1, MED1, CHMP2B, EPC1, RELCH, EFR3A, MAP4K4, PRP4K, CLCN3, RNF103, UVRAG, LRBA, MAP7, CNOT1, LRRFIP1, ARID1B, AGMO, RBM27, FAM193A, ELMO1, ZNF638, SRSF11, MYLK4, BMPR1B, DIDO1, CCNL1, AKAP13, GIGYF2, CLCN5, BABAM2, WWP1, ABCE1, FRS2, CHD6, ITCH, PPP2R5A, ZNF804A, BCLAF1, CYFIP1, MYO19, CTCF, FAT1, ROBO1, UTY, PCMTD1

Column: NIHMS71696-supplement-Supplementary_Tables.xlsx-Supplementary_Table_10-Unnamed_6
Caption: 287 and 665 CIS from the PSB and PISB skin tumors (Table 1 and **Supplementary Tables 1-7**)
Genes (16): BPTF, CTCF, RASA1, CHD2, PHIP, CUL3, CNOT1, UTY, AKAP13, CDC42, ERBIN, ATP2A2, MAP7, TNPO1, ARID1B, EPC1

Column: NIHMS71696-supplement-Supplementary_Tables.xlsx-Supplemenatary_Table_11-Unnamed_3
Caption: 287 and 665 CIS from the PSB and PISB skin tumors (Table 1 and **Supplementary Tables 1-7**)
Genes (1026): GPATCH8, LYSMD3, C6orf163, ZFPM1, DPPA5, FBXO31, PHLPP2, YBX2, POLR2A, NMI, VDAC3, ACADVL, NSA2, MTUS1, KCTD11, C16orf46, LPL, SHQ1, PABPN1L, PCSK1, IDO1, INTS10, ORC4, TAF9, BACC1, AK9, BRF2, ADGRB3, UFL1, HTR1B, TENT2, GPR6, PPY, TERF2IP, UBXN8, FIGN, NAIP, TTI2, ADGRA2, MBLAC2, NR2F1, CD109, TMEM101, DPP10, CFAP221, PDPR, DLG4, RFXAP, AARS1, DLGAP2, RALB, NUDT12, BCL6B, C17orf100, NLGN2, LSM1, CENPN, ANKRA2, MFHAS1, MICAL1, PLEKHB2, FCSK, AMMECR1L, KCNH7, KCNU1, KBTBD11, ME1, FGF20, NUTM2A, PMFBP1, MRAP2, GJA10, FA2H, DDO, LOXL2, RPRM, GINS2, SHISAL2B, ORC3, HSBP1, PYY, EIF4A1, KLHDC4, CDH3, DARS1, ADAM32, WDR59, KDM6B, ASH2L, GJA1, ST3GAL2, MAP3K2, NUS1, MBTPS1, ALOX15B, ACMSD, TMPRSS2, MCIDAS, SLC25A39, NHLRC3, CREBL2, TMEM256, BRCA2, SLF1, SLC17A5, APC, CCDC74B, NCKAP5, SNX3, FUT9, RBPMS, DBI, ATXN7L3, GSE1, LIX1, SPATA33, CAST, CD68, SLC25A46, DCBLD1, JMY, PRDM13, ZFP90, PDGFRL, NSD3, IFIH1, KL, TSN, PCP4, SLC25A15, ALOXE3, NAGS, HIGD1B, FAM169A, EXOSC8, BACH2, GZMA, ZNF703, EIF4E3, PSD3, GPR150, CNR1, CFDP1, HNRNPA1L2, SGTB, REEP5, GUCY2D, ANK1, GTF2E2, DEF8, SESN1, ERCC8, TCF25, SIM1, PNMA2, CARTPT, DEFA5, FZD3, OSGIN1, AP3B1, NT5E, IST1, SLC13A5, SOST, ATP6V1B2, BRWD1, CLVS2, MED31, VPS9D1, NIFK, TBX18, PRSS35, BAG4, NBEA, USP10, SMN1, GCG, CYB5B, ACOD1, MDN1, HES7, GINS4, NIP7, IDO2, NAT1, IMPG1, PLCG2, SUPT20H, F2R, MOCS2, GPR63, BCO1, IL31RA, PIMREG, CHST6, MAP1LC3B, PROSER1, VAT1L, EN1, SLC35F1, FER, WDR41, POFUT3, TEX15, TAT, PROK2, COQ3, TRAPPC2L, PDS5B, GJC1, COBLL1, BHMT, GRIK2, COMMD10, THBS4, KCNG4, PKIB, CHMP1A, ARL15, SOHLH2, AGGF1, TSTD3P, SMIM19, MAF, TNFAIP6, AGPAT5, FAP, POPDC3, SPOPL, DCTN6, RNF122, MTREX, ITGA2, PPWD1, CCN6, TMEM88, FABP7, AP1G1, SAP130, C1QL2, GABRR1, SLC30A5, CYB5R4, KLHL32, POU5F2, DRC4, CCNA1, XKR5, TANGO6, IPO11, COTL1, GRIN2B, CDC20B, RTN4IP1, WDR33, HP, SPATA9, CCNH, CENPH, TMEM177, ZNF469, TNKS, GLG1, SREK1, ERG, ANKRD31, IGSF5, PITPNM3, APOLD1, CDC50A, ADAMTS6, SPEM2, CDH1, LYPD6, SDHAF4, BACE2, SLC38A11, DBNDD1, LSM12, SRP19, ETV4, SMAP1, HMGN1, ZC3H18, KIAA0513, FAM184A, MLNR, STARD13, MANSC1, MPP3, SLC18A1, CXCR4, ZNF292, HS6ST1, TNK1, PREP, SLC7A5, TRAPPC1, GZMK, MTX3, TUBE1, HSDL1, MAST4, ALG11, PRB3, PLPP5, SLC7A2, CEP57L1, SCML4, KCNQ5, SFRP1, G6PC3, UBE3D, GSR, LYPD1, RPL13, ANKRD55, SPIRE2, FCHO2, ZNRF1, DEFB1, TMEM171, PPP2CB, NECAB2, UBE2J1, PPIP5K2, PLK2, GRN, RIMS1, ARHGEF10, FRK, CHST4, CALHM6, TMEM185B, MICU3, GTF2H2, FILIP1, NEK5, ATXN1L, TPBG, CFAP97D1, CDK7, CTDNEP1, GXYLT2, SERINC1, MTSS2, CEP162, FAM81B, RPF2, DDX47, FYN, CPB2, MAP3K1, ERI1, ZNF778, FAM3B, TSPYL4, GRB14, CGAS, ARL5A, SMPD4, TMED6, DUSP4, CCNC, ADGRV1, MLKL, SAT2, FIG4, LRP6, RAB3GAP1, PLEKHA2, MPHOSPH6, TSLP, CLEC3A, MANEA, ARRDC3, HNMT, TFCP2L1, GPRC6A, CDH13, FAM162B, ACTA2, TNFSF13, LHFPL6, RIF1, FOXO3, DPEP1, TXNL4B, CLN8, UNC5D, MTRES1, CCDC125, LRP2, SNX14, JPH3, SLC4A1, CHD3, ADAMTS18, FXR2, COX7C, COX4I1, NKAIN2, GOPC, HSF2, ARHGAP15, ITGA1, ANKDD1B, MAN2A1, TSSK1B, SNTB2, GABARAPL2, MON1B, CYB5D1, CEP85L, PTPRD, ALG5, IKBKB, MAN1A1, EIF5A, CNTROB, TRIM23, MCPH1, PRPF40A, CRISPLD2, NEURL4, USP45, NRG1, SMIM15, DDX19A, PRB1, IRF8, THSD1, VAC14, WWOX, VMA22, ARL6IP6, TMUB2, SPACA1, CMC2, FGL1, C2orf76, MAP3K19, MGAT5, TRAF3IP2, LZTS1, SH2D4A, MYOM2, MTHFSD, FAXC, XAF1, EMC8, RAB11FIP1, ADAM18, FRY, FGFR1, DNAAF19, N4BP2L2, IBTK, MARCKS, MBD5, QRSL1, THSD7B, TERF2, MMS22L, TRDN, DIMT1, SYNCRIP, SLC16A10, DCLK1, PLPBP, SNAI3, ADAM9, TMEM102, TXNDC17, GPX8, KYNU, PPIL6, EFNA5, PPP1R3B, TANK, SYCE1L, RBM43, PLSCR3, LIPA, STEAP3, VPS37A, DUSP16, TUSC3, COG6, NQO1, HDAC5, SLCO6A1, CAMK4, ACVR2A, TDRP, UTP14C, HTRA4, ARSK, PROC, ZBED3, SOX15, CCDC43, INHBB, CLDN7, SLC35G6, GALNT13, SV2C, GCSH, SMPD2, WRN, CPNE7, RRAGD, KHDC1, OOEP, DVL2, RNF166, MX2, GCNT4, GPBP1, HROB, PTPN18, RBM7, PIEZO1, OR4F21, GOLGA7, RND3, CDK19, SNX18, PLAT, DNAAF1, VPS36, RFESD, PPP4R2, CDT1, NDUFAF2, CTU2, SENP3, SGCZ, WASF1, MARVELD2, ZFHX3, ZDHHC7, ELL2, FOXP1, MCM9, GAPT, LAMA4, SPART, CCNB1, EXOSC6, HTR3A, LIN28B, MAP3K7, ZBTB24, CA5A, VGLL2, HEXB, FOXC2, SMPDL3A, LY75, CALB2, LRP1B, MEAK7, SF3B3, ARSB, ZSWIM6, ANKRD6, ARHGEF4, PGM3, ZNF23, TMEM232, EEF1A1, GALNS, MEOX1, EPC2, ST8SIA4, IL17C, WDR36, ADAT1, PLN, MYO6, CCNO, DEFB105A, GABRR2, HEBP1, DEFA3, LNPEP, WFDC1, PDSS2, CMTR2, MARCO, HYDIN, BCKDHB, SPATA2L, BHMT2, CGA, IMP4, TMEM170A, ZNF366, CWC27, ETV6, BIN1, NLN, ATP1B2, IL34, GCA, MCC, HS3ST5, ELOVL4, SCTR, FAM171A2, CFC1, PRDM7, TEKT1, CLEC10A, TACC1, GABARAP, GFM2, OSTM1, POC5, FBXL17, PNISR, BAZ2B, NDUFS4, TUBB3, TNFSF12, TRMT9B, RTTN, RGMB, INSIG2, HSPB3, GPS2, ZBTB4, NOB1, GSG1, TP53, METTL24, LEPROTL1, NAA38, KIF5C, COL19A1, ROS1, NDUFAF4, N4BP2L1, TNPO1, QTMAN, MX1, MACIR, ELOVL7, ERAP1, IQGAP2, MYO7B, MCCC2, MLYCD, SERF1A, POSTN, WRAP53, HDAC2, GPRC5A, RSPH4A, MC1R, TMEM161B, HOMER1, PRR4, NNMT, GPAT4, CDK10, MARVELD3, ASCC3, C8orf48, GTF3C6, PLPP1, FAM174A, CENPK, CERT1, MYO3B, PHF23, EPB41L4A, RYBP, ACSF3, CACNB4, GET1, DHX29, KGD4, SREK1IP1, RIPPLY2, SH3BGRL2, MZT2B, ARB2A, FAM187A, RNGTT, PDF, TMEM231, B3GALT5, GPR39, MEIOC, PRAG1, KLHL36, WSCD1, SMAD9, BTF3, ZNF395, CD164, TRAPPC3L, ATMIN, OTP, NAT2, PER1, DHODH, MMADHC, CSMD1, ZDHHC2, CHRNA6, ERCC3, NUDT7, LCA5, UTP15, S100Z, PSMG1, CETN3, TRPC4, MTO1, DMGDH, IL6ST, BNIP3L, ATP2C2, MTMR7, POLB, NREP, RNASEK, CCDC74A, RXFP2, UBXN4, DSCAM, ELP5, KHDC1L, YTHDC2, SEC63, MAB21L1, CDKN1B, F2RL1, AFG1L, COX7A2, EFNB3, NXPH2, VAMP2, FBXO25, KIF2A, ASF1A, CD300LG, CCDC169, NT5DC1, NR2E1, TMEM174, ASGR1, KIAA0753, ASGR2, COG8, CMYA5, ZEB2, MCTP1, UBTF, RFWD3, RFX6, FOXD1, CNTNAP4, PLA2R1, MVD, RAD17, SLC20A2, OGFRL1, HMGCR, COL9A1, COG4, BCL2L14, SERF1B, GAN, TSPYL1, ASB16, ARHGEF28, ZCCHC14, CDC40, EIF4EBP1, SKIC3, MCM6, ITGA2B, PTCD2, RWDD1, PURG, ZAR1L, FGF11, CLEC18B, PKD1L3, SLC35A1, CNTNAP5, PM20D2, CHD1, LCT, DDX43, POLK, SARAF, LETM2, MRPS31, OCLN, TCIM, TTK, ANGPT2, CDYL2, FBXL4, SLC16A13, ZNF276, ALOX12, MBOAT4, ZRANB3, CALHM4, SDR42E1, LDHD, RASA1, MIER3, BANP, HACE1, NEB, TAF1C, DKK4, LONRF1, F2RL2, MEF2C, ATG5, GFAP, ATP7B, NFAT5, PIK3R1, GOT1L1, ZNF821, PIGN, DDHD2, PNRC1, CHRNB3, FAM234B, ACTBL2, KARS1, WWP2, ZMAT4, SPG7, SLC60A2, CHTF8, IWS1, SLC4A10, RUNDC3A, SMIM18, APRT, UTP4, PJA2, POPDC1, SLC22A16, PCM1, GLI2, DEPDC1B, TMEM163, TMEM95, SLC38A8, LHFPL2, DDX4, DSE, POLR2D, GPR27, LYPD6B, GLRX, CTRB2, STAM2, DOP1A, SH3BGR, CHST5, GPR19, NEK3, DDX19B, TM2D2, STAR, BDP1, CLMB, PRR20E, SERINC5, AMER3, EPHA7, FMNL2, DUSP3, CLDN23, CIBAR2, RAB3C, HSD17B2, CMIP, LMBRD1, POLR3G, EFTUD2, FOXO1, FAM135A, RFPL4B, DHX38, ERLIN2, ADAD2, PDE8B, CASP8AP2, SHBG, ARMC2, FOXL1, ZFP1, PRDM1, FOXF1, DEFB105B, SLC38A9, KCNAB3, PDE4D, ANKRD11, CFC1B, FAM229B, CDH15, RGS7BP, MRPS27, C16orf95, UGGT1, CBFA2T3, GPRC5D, TENT5A, HMGN3, PDZRN3, SPEM1, ALOX12B, CALHM5, COL12A1, SFT2D3, ACAP1, BCAR1, SERTM1, EPB41L5, RNF180, PTPN4, RIOK2, FHL5, CCNT2, COL10A1, CLEC18A, BORCS5, KAT6A, PSMD7, ERICH1, ELF1, DYNLRB2, CNOT7, ENC1, RFC3, STOML3, TMEM37, FANCA, TBCA, SLC2A4, ERBIN, GPR17, TUBA3E, ADRB3, B3GAT2, ASAH1, LCA5L, CFAP206, AP3M2, C11orf71, HAS3, IRAK1BP1, TRAPPC13, KHDC3L, FAM168B, CCDC70, SPAG11B, CRHBP, SCAMP1, MAK16, MSR1, CLASP1, HTR1A, SPAG11A, REV3L, RWDD2A, ADAM11, SENP6, ZBTB16, ESM1, SMIM8, TBC1D32, CKAP2, UFM1, RHOBTB3, DNAH2, CD180, CYBA, MZT2A, SLC16A11, PKD1L2, STARD4, TAS2R14, CTRB1, GYPC, MAP1B, POU3F2, FZD2, BEND3, SOBP, KIAA0825, SLCO4C1, DLC1, CSGALNACT1, LYRM2, SRSF12, FREM2, SNAP91, MPDU1, ZUP1, RARS2, MPP2, R3HDM1, ETS2, CHRNB1, DUSP26, LIMS2, AKIRIN2, VPS4A, FBXO39, PHIP

Column: NIHMS71696-supplement-Supplementary_Tables.xlsx-Supplemenatary_Table_11-Unnamed_4; NIHMS71696-supplement-Supplementary_Tables.xlsx-Supplementary_Table_12-Unnamed_4
Caption: 287 and 665 CIS from the PSB and PISB skin tumors (Table 1 and **Supplementary Tables 1-7**)
Genes (16): RASA1, PIK3R1, PHIP, IQGAP2, SEC63, FCHO2, CCNH, TNPO1, ELL2, FOXP1, ETV6, ZNF292, GPBP1, ARL15, FAM168B, ERBIN

Column: NIHMS71696-supplement-Supplementary_Tables.xlsx-Supplemenatary_Table_11-Unnamed_5
Caption: 287 and 665 CIS from the PSB and PISB skin tumors (Table 1 and **Supplementary Tables 1-7**)
Genes (91): TNPO1, MAST4, FOXP1, ZNF292, ORC3, FOXO3, SLC25A46, PPP4R2, CDK19, R3HDM1, SPOPL, ARL15, PLAT, CERT1, CYB5D1, FBXL4, NFAT5, VDAC3, SAP130, BRWD1, DKK4, PSD3, MYO6, PPP2CB, CHD1, PTPN4, BORCS5, MAP3K2, IST1, AP3B1, GPATCH8, APC, RASA1, NSD3, PDS5B, NDUFS4, ARB2A, RYBP, CEP85L, CCNT2, GPBP1, ZSWIM6, SEC63, NBEA, PNISR, TENT2, AP1G1, TMEM161B, SNX3, ETV6, REV3L, FOXO1, UGGT1, RARS2, FRK, EPB41L4A, WDR33, EPC2, FCHO2, TNKS, ARHGAP15, BDP1, PDSS2, PCM1, HS6ST1, MANSC1, JMY, RNGTT, LRP6, LNPEP, SYNCRIP, ACVR2A, MAP3K1, COBLL1, MBD5, BAZ2B, ZFHX3, DUSP16, PHIP, ORC4, ELL2, SMAP1, MAN2A1, POLB, TUSC3, PTPRD, PIK3R1, FBXL17, SENP6, KAT6A, ERBIN

Column: NIHMS71696-supplement-Supplementary_Tables.xlsx-Supplemenatary_Table_11-Unnamed_6; NIHMS71696-supplement-Supplementary_Tables.xlsx-Supplementary_Table_12-Unnamed_6
Caption: 287 and 665 CIS from the PSB and PISB skin tumors (Table 1 and **Supplementary Tables 1-7**)
Genes (13): ZNF292, TNPO1, FCHO2, ELL2, SEC63, PHIP, RASA1, PIK3R1, FOXP1, ERBIN, ARL15, ETV6, GPBP1

Column: NIHMS71696-supplement-Supplementary_Tables.xlsx-Supplementary_Table_12-Unnamed_3
Caption: 287 and 665 CIS from the PSB and PISB skin tumors (Table 1 and **Supplementary Tables 1-7**)
Genes (787): MCCC2, ADAM9, R3HDM1, TXNDC17, ITGA2, LCA5L, HMGN1, OR4F21, XAF1, KCTD11, MICU3, COX7C, KARS1, QTMAN, TSPYL4, ACTA2, EXOSC8, BCKDHB, ATP2C2, SREK1IP1, CDC20B, ERICH1, GPBP1, NUTM2A, CLASP1, MBLAC2, UBE2J1, POLK, KCNQ5, ACADVL, OGFRL1, CLEC3A, N4BP2L2, MTX3, UTP15, NUS1, SLC38A9, LAMA4, HDAC2, TSSK1B, TSN, HMGN3, IPO11, GABARAPL2, ZBTB4, NEK3, LYRM2, CCNH, PRR4, CNOT7, ALG5, KAT6A, TTI2, PM20D2, ERLIN2, MRPS27, NSA2, KLHL32, MTUS1, PNISR, USP45, SERINC5, RNF180, ANKRD11, SLF1, PLSCR3, TUSC3, SLC4A10, CERT1, ARL15, ADGRV1, TAF1C, SH2D4A, PCM1, DCTN6, TNKS, MAN1A1, PRDM13, NIFK, PREP, SHQ1, TRMT9B, RBPMS, PNRC1, MTHFSD, GSR, CCNO, LSM12, NDUFS4, GTF2H2, SNX3, ZEB2, NDUFAF4, DHX29, ZFPM1, CEP57L1, LIPA, DIMT1, OSTM1, ERBIN, TEX15, ZBTB24, VPS36, PKIB, VPS9D1, ZFP90, MCPH1, CXCR4, NUDT12, POC5, DNAAF19, CTDNEP1, MPP3, ELOVL7, DDX47, FOXD1, PHIP, GPR39, SGTB, RSPH4A, FBXO25, LCA5, MAK16, RGMB, WDR41, RNASEK, TMEM231, ATXN1L, LYPD6B, ADAM11, CKAP2, GTF2E2, FAM229B, STEAP3, HP, CEP162, RPL13, LY75, CHMP1A, STARD4, TP53, KIF2A, CDH3, PSD3, TMEM170A, RAB3GAP1, NEK5, LRP6, AP3M2, MAN2A1, PDE8B, NFAT5, CGA, FAM168B, SAP130, GUCY2D, ZNF703, ANKRA2, FZD3, KDM6B, TENT5A, FIG4, KCNU1, BRF2, LEPROTL1, FAM184A, PER1, WDR59, PPP4R2, FCSK, CREBL2, IL34, NMI, TNK1, ANKRD31, MPDU1, ACVR2A, PTPN4, MLYCD, CNTROB, ZUP1, TERF2, LYPD6, RIOK2, EPC2, PLPP5, HS6ST1, EPB41L5, TMEM102, LSM1, GABARAP, MARVELD2, CNTNAP4, IL6ST, BRWD1, COG4, FUT9, ANKRD6, FAM171A2, TNFSF13, PJA2, NOB1, MYO6, MCM9, FAM3B, FGL1, KBTBD11, IBTK, IL31RA, GCA, NT5DC1, TAS2R14, TUBE1, DDO, RTTN, TM2D2, CDK10, RFWD3, CPB2, SHBG, NRG1, VDAC3, OSGIN1, DOP1A, HIGD1B, ZRANB3, DHX38, SLC35G6, LONRF1, CENPN, GPR19, BACE2, GLG1, WSCD1, PRB3, METTL24, POLR2A, WRAP53, CACNB4, NIP7, CTRB2, INHBB, KGD4, CDK7, CHD3, ACTBL2, VAC14, QRSL1, DLC1, LYPD1, SFRP1, UGGT1, NDUFAF2, MX1, MGAT5, RASA1, CLDN23, HES7, CGAS, DMGDH, ATP6V1B2, EFTUD2, ADGRA2, NCKAP5, RFXAP, MEAK7, HEXB, TMUB2, SF3B3, SNAI3, HTR3A, VPS37A, FGFR1, GAN, FABP7, LETM2, FAM174A, PHLPP2, SPIRE2, CLN8, MEIOC, ASAH1, FCHO2, NLGN2, DRC4, EFNB3, FAM234B, CSGALNACT1, CHST6, CCDC70, MRPS31, BAZ2B, WWP2, SMPD2, MVD, IKBKB, NREP, ASCC3, CRISPLD2, TXNL4B, LNPEP, ETV6, HSBP1, ATG5, ORC4, TBCA, CEP85L, ZDHHC2, DARS1, CCDC43, RIMS1, ZBTB16, IL17C, BEND3, REEP5, ARRDC3, BAG4, ARSB, ZNF23, CFAP221, PHF23, SLC30A5, FAM169A, PRB1, ATMIN, LRP2, HSF2, DYNLRB2, SLC16A13, RNF122, MAF, VAMP2, POLR3G, TRIM23, RARS2, MTSS2, PPIL6, FOXO3, CHST5, KLHL36, ALOX12, TENT2, WDR33, COL9A1, PPP1R3B, MC1R, ALG11, SLC20A2, PRAG1, PPP2CB, SERF1A, WASF1, PPIP5K2, NAT2, ADAD2, SERTM1, FOXO1, RFC3, SLC16A11, CYB5D1, BCL2L14, DUSP4, MAP3K7, CETN3, GRIK2, SLC7A5, STAR, MAST4, RNGTT, EEF1A1, NAGS, PROSER1, MRAP2, CDKN1B, ERI1, SMIM19, DEFB1, ME1, TTK, ROS1, STAM2, CCNB1, MLKL, CNR1, RIF1, MARVELD3, SARAF, LDHD, MBTPS1, RWDD1, MTMR7, RNF166, INSIG2, UTP14C, XKR5, ALOX15B, RBM43, RTN4IP1, BACH2, DEF8, IRAK1BP1, TFCP2L1, TRDN, ZFHX3, NXPH2, SV2C, THSD7B, MX2, NLN, WFDC1, SAT2, ATP1B2, GFM2, INTS10, IMPG1, GTF3C6, NSD3, FA2H, GET1, GABRR1, ARSK, ASGR1, GCSH, KCNG4, GXYLT2, CWC27, MPHOSPH6, GRN, DCBLD1, SMIM8, SLC25A46, CAST, PABPN1L, BRCA2, YTHDC2, AGGF1, FBXL17, SLC25A15, ZNF821, DVL2, AKIRIN2, DUSP3, ZNF469, NAT1, BCAR1, SYNCRIP, ENC1, GPS2, JMY, ZNRF1, CMC2, KLHDC4, LCT, FOXP1, PYY, SMPD4, ZNF292, REV3L, CFDP1, COG6, SKIC3, PPWD1, UBTF, ITGA2B, ZMAT4, ADAMTS6, NBEA, TMEM163, CD300LG, SDHAF4, MMS22L, C1QL2, ARL5A, MON1B, SLC7A2, ADGRB3, MAP3K19, ALOXE3, TRAF3IP2, RGS7BP, KIAA0753, SPOPL, PIGN, FAP, GABRR2, RAD17, DCLK1, FREM2, PDSS2, CDC50A, ZCCHC14, CIBAR2, GINS2, SEC63, FAM135A, TMEM88, MTO1, HYDIN, RALB, MCC, PRDM1, SUPT20H, CDK19, SNAP91, AP1G1, HNMT, SLC16A10, PLEKHA2, MOCS2, GINS4, ASF1A, HMGCR, CMTR2, TNPO1, CALHM4, TANGO6, CHD1, CDC40, TSPYL1, POLB, TMEM256, CCNC, ORC3, ZSWIM6, POPDC1, PLEKHB2, SLC22A16, SMAP1, ARHGEF10, PLPP1, PDZRN3, FBXO31, CHRNB3, TPBG, WDR36, RYBP, DDHD2, TRAPPC1, DSE, IST1, TACC1, SFT2D3, RUNDC3A, PIEZO1, PGM3, NUDT7, SH3BGRL2, PITPNM3, MED31, EIF4E3, POPDC3, SCAMP1, ZNF276, MBD5, TRAPPC2L, SNX14, GLRX, HACE1, THSD1, MIER3, BNIP3L, ASH2L, IMP4, ZAR1L, POLR2D, PRPF40A, FAXC, MLNR, ACSF3, TMEM185B, UTP4, CTRB1, AP3B1, SOX15, MARCKS, CTU2, PDF, ARHGEF28, HAS3, COMMD10, IWS1, SLC25A39, CD164, CYB5R4, RFESD, PTPN18, SMIM15, BCO1, SRP19, SLC4A1, AK9, CASP8AP2, CMIP, ADAT1, ATXN7L3, GPR27, AGPAT5, GSE1, ARHGEF4, TANK, SERINC1, DDX19B, MCM6, TMEM177, RWDD2A, PIK3R1, CSMD1, KIAA0825, GPR150, GOLGA7, SNTB2, MMADHC, SESN1, AFG1L, FXR2, TMPRSS2, MANEA, CENPK, COBLL1, GLI2, CFC1B, MTREX, BDP1, RPRM, STARD13, CENPH, SLC2A4, SLC35A1, ZFP1, DHODH, ST3GAL2, ZDHHC7, VMA22, ERCC3, SENP3, SLC60A2, ASB16, AARS1, TCF25, PLPBP, MDN1, ADRB3, ELL2, UFM1, ATP7B, MANSC1, ADAM18, SPATA33, NQO1, PDPR, DLG4, NEURL4, SLC38A11, ARL6IP6, COG8, JPH3, ERAP1, DDX19A, TNFAIP6, RPF2, EPB41L4A, RAB11FIP1, ANGPT2, IQGAP2, SDR42E1, GPATCH8, PSMD7, ELOVL4, EIF4A1, NR2E1, POU3F2, DEPDC1B, OTP, DLGAP2, FRK, WRN, HOMER1, B3GAT2, ARMC2, FBXL4, SENP6, KIF5C, IFIH1, GALNS, MAP1B, RIPPLY2, AMMECR1L, CDYL2, TAF9, CCNT2, MAP3K2, TMEM161B, DUSP16, SCML4, ARB2A, CCDC125, VPS4A, PDE4D, CHTF8, DBNDD1, SOBP, NT5E, TMEM101, SMAD9, CYB5B, WWOX, FER, TUBA3E, PTCD2, NHLRC3, CLVS2, APC, CHRNB1, BIN1, CDH13, SNX18, SPG7, HSDL1, BANP, CBFA2T3, SLC17A5, KIAA0513, FMNL2, ANK1, ZNF395, ERCC8, MAP1LC3B, CLDN7, COTL1, ELP5, TERF2IP, GPAT4, LMBRD1, COX7A2, SPART, MFHAS1, PDS5B, IGSF5, PSMG1, APRT, SH3BGR, ZNF778, SREK1, UBE3D, DDX4, RHOBTB3, DNAAF1, G6PC3, TDRP, TAT, TBC1D32, TNFSF12, CD109, COQ3, UBXN4, COX4I1, HEBP1, ELF1, ETS2, UBXN8, USP10, SRSF12, EPHA7, YBX2, PIMREG, RND3, ZC3H18, EXOSC6, EMC8, ZBED3, UFL1, CDH1, RRAGD, POFUT3, N4BP2L1, UNC5D, EIF5A, GPR63, TRAPPC13, GOPC, BTF3, CCN6, RBM7, MAP3K1, FOXF1, LYSMD3, LIN28B

Column: NIHMS71696-supplement-Supplementary_Tables.xlsx-Supplementary_Table_12-Unnamed_5
Caption: 287 and 665 CIS from the PSB and PISB skin tumors (Table 1 and **Supplementary Tables 1-7**)
Genes (86): BRWD1, NSD3, COBLL1, FOXP1, JMY, POLB, UGGT1, MAP3K1, SMAP1, LRP6, NFAT5, ELL2, SLC25A46, FBXL4, ARL15, PPP2CB, PTPN4, SAP130, RYBP, RNGTT, MAN2A1, FBXL17, WDR33, TENT2, PCM1, LNPEP, TNKS, PSD3, FRK, SYNCRIP, FCHO2, CEP85L, TMEM161B, KAT6A, RASA1, MANSC1, FOXO3, ERBIN, TUSC3, PDS5B, MBD5, GPATCH8, PNISR, MAP3K2, REV3L, CDK19, MYO6, PDSS2, ZFHX3, AP1G1, BDP1, CCNT2, EPB41L4A, NBEA, DUSP16, BAZ2B, ORC4, FOXO1, APC, RARS2, ORC3, PIK3R1, HS6ST1, ACVR2A, SPOPL, SNX3, SEC63, ZNF292, SENP6, ARB2A, TNPO1, ETV6, ZSWIM6, PHIP, CHD1, NDUFS4, R3HDM1, CERT1, PPP4R2, CYB5D1, VDAC3, IST1, AP3B1, GPBP1, EPC2, MAST4

Column: NIHMS71696-supplement-Supplementary_Tables.xlsx-Supplementary_Table_13-Unnamed_5
Caption: 287 and 665 CIS from the PSB and PISB skin tumors (Table 1 and **Supplementary Tables 1-7**)
Genes (115): CTNNA1, YY1, CLINT1, ASH1L, AFF4, YTHDF2, PHIP, CNOT6L, GPBP1, FUBP1, MIA2, ERBIN, EPB41, KMT2E, ZNF148, RBM39, EPC1, SUSD6, ARL15, PARD3, DDX6, AOPEP, FCHO2, KIF5B, DDX3Y, KANSL1, SP3, NF1, MBNL1, UBE2D3, RAB10, USP7, PAN3, WAC, CNOT1, FCHSD2, KDM6A, USP9Y, MSI2, UBE2N, TLK1, ZBTB20, CELF2, ELL2, MAGI3, IFT46, ZFY, MLLT10, ARID1B, PAK2, KIAA1217, SNX2, TNPO1, HECTD1, TBL1XR1, ARIH1, CHD9, PELI1, MAP7, CHD2, YTHDF3, SFPQ, NRIP1, ATP2A2, NFIB, AKAP13, YWHAE, CUL3, MID1, PTPRC, TBL1X, PTBP3, SF3B1, LPP, KMT2A, CTNND1, CTCF, MEIS1, HNRNPM, CREBBP, SRSF4, MOB2, TRIP12, CDC42, PBX1, ZFAND3, DENND2B, ARID1A, MRTFA, NSD1, LUC7L2, BPTF, NIPBL, ITSN2, RHOA, FOXP1, PUM1, RRBP1, SEC63, RBM6, PPP1R12A, WDFY3, GNB1, CLTC, UBE3A, UTY, RASA1, BRD4, DYRK1A, ZNF292, TNRC6B, IPO7, ETV6, AP4S1, PIK3R1

Column: NIHMS71696-supplement-Supplementary_Tables.xlsx-Supplementary_Table_19-Unnamed_3
Caption: 287 and 665 CIS from the PSB and PISB skin tumors (Table 1 and **Supplementary Tables 1-7**)
Genes (464): ITGB8, TENM1, XIAP, SETD7, CAMTA1, LDLRAD4, ZNF217, ARHGEF12, ITGA5, GSE1, NPTN, RBFOX2, OSBPL11, CNR1, ETNK1, SLC7A11, DSEL, ESRRG, ZNF609, BLCAP, CNOT6L, CDK6, MIER1, HEG1, SLC24A3, SGK1, UBE2D1, SOCS6, KDM7A, ADAMTS6, IGF1, MVB12B, PCDHA11, SAMD12, TNRC6A, ZFYVE9, SOX5, SYT6, PTPRJ, PURB, NFASC, KIAA1549L, NRK, SMAD5, PCDHA2, TRIB2, ERBB3, BCL11B, BCL2L11, RICTOR, TEAD1, CD69, CPEB4, SMURF1, RAP1B, PCDHA5, NCOA3, WDR82, NFIB, AEBP2, HBP1, ARK2N, CEP350, PCDHA12, RYBP, DOCK3, CCDC6, SBF2, CLOCK, PLXNA4, FRS2, PGM2L1, PIKFYVE, USP31, DCBLD2, BMPR2, ETS1, RC3H1, DDX6, SIX4, SENP5, ROBO2, CSNK1G1, RUNX3, ARL4A, MARCKS, FOXP1, VASH2, CREBRF, FNIP1, PXDN, LRIG1, CYLD, ZNF618, ACVR1C, BEND4, SP1, MAP1B, EPS15, SNX27, HELZ, GXYLT1, QSER1, PCDHAC1, PAG1, CUL3, B4GALT5, ELF2, VANGL1, PPARA, KIAA1549, BCL11A, HIPK2, AFF3, CHST1, ZC3H12C, PHLPP2, EPC2, SNTB2, USF3, JARID2, B3GNT5, ABL2, MXD1, NAA15, RGL1, BAZ2B, YPEL2, FBXO33, PRDM16, SH2B3, PCDHAC2, COL19A1, TMCC1, HS2ST1, SZRD1, SNN, SLC6A6, ATXN1, MET, ONECUT2, AGO1, MIER3, NEXMIF, SLC6A17, RALGPS1, VGLL3, STK4, ATRX, COL5A1, MITF, PPP3R1, ACVR2B, NOL4, ERBB4, WNK1, PPP2R5E, PIK3C2A, PCDHA13, CSNK1G3, CREB5, MRPS25, VGLL4, GIGYF1, RANBP9, TSC1, CHD9, CEP170, PNRC1, LPP, FBN1, BAHD1, PI15, HNRNPU, ZNF532, DYRK1A, NUFIP2, RPS6KA3, NPTX1, ADAM19, PIK3R3, MGA, CLIP4, NFAT5, CELF2, GNS, SPOPL, FBXW11, PTCH1, ATP11A, SAMTOR, CHIC1, CPEB2, AFF4, PCDHA7, ZBTB18, PTPRD, EIF4G2, SGCB, TGFA, MTF1, COPS2, SLC12A5, RAP2C, BACH2, BICD2, CNEP1R1, QKI, HDAC4, ZBTB4, FAM168B, PHC3, TRPS1, MIB1, SERTAD2, CXCL12, TENT4B, SMAD4, FAM43A, OTUD4, ENAH, PRKCE, STK39, JAZF1, SLC1A2, BICRAL, SYNJ1, PPP1R15B, MAP4K4, ADIPOR2, MFAP3L, REEP1, KPNA6, DLGAP2, MYBL1, IRS2, MAF, GIT2, XYLT1, DCUN1D4, PPARGC1A, PDE4B, MED1, HAPSTR1, DICER1, WNK3, MECP2, SEMA6D, CREBZF, SNPH, PHTF2, ZBTB38, SKIDA1, PCDHA6, CCND2, KLF13, ADAMTS5, NOVA1, E2F3, CYTH3, RNF38, OXSR1, PHAF1, PRRG1, FOXN3, EVI5, ATXN7L1, GRSF1, PLAG1, TIAM1, MARK1, NLK, ZNF148, PHF21A, PAPPA, LARP4B, ANKRD50, ZFHX4, INHBB, PPP1CB, ZBTB47, EFCAB14, DNAJA2, MPPED2, RBM24, TET1, ADGRL2, JCAD, PIK3R1, PEAK1, LHFPL2, SOX4, NCOA1, SULF1, MYH10, PKNOX1, TGFBR2, AGFG1, SLC4A4, ESR1, SLC5A3, ARK2C, RPS6KA2, PRICKLE2, SHANK2, MEF2D, PCDHA3, TACC1, PCDHA10, ZNF516, TWF1, USP47, EREG, FBXW7, NEGR1, PDE4D, ATRN, ZFPM2, TSHZ3, ELAVL2, ANKRD52, LDLR, PRRC2C, FUT9, PHACTR2, TANC2, UBFD1, MLEC, BACE1, PDIK1L, TBL1XR1, NFIX, HMGA2, SYT1, NAV2, FRMD6, CTNND2, NR2C2, MAP2K4, HAS3, BHLHE41, SATB1, KLHL3, RAP2B, RAB5B, EMSY, ZNF697, LIMCH1, FURIN, GATAD2B, RAPGEF2, SOX11, PMEPA1, ARRDC3, SPTY2D1, WWC2, TTC9, MGAT4A, CLCN5, KCMF1, ATP8A1, CCNL2, EPHA7, TMEM170B, AFF1, PTP4A1, FAT3, YWHAG, ANKIB1, KBTBD8, TNRC6B, MYT1L, CNOT2, FOXO1, RCOR1, PCYT1B, ACSL4, AAK1, LRP4, KLHL42, ARHGAP12, CASZ1, ZFYVE26, ARHGAP26, ABCA1, BNC2, ARPP19, BRWD1, MBNL1, HLF, ZNF654, EPB41L1, BTBD7, SLC9A2, PITPNM2, CLASP2, ZFHX3, DLG2, SERBP1, MRTFB, CSMD1, DDX3X, JADE1, PCDHA4, ZBTB34, EFNB2, OTUD3, ETV1, H3-3B, UBE2W, TANC1, ANKRD13C, TNPO1, ZCCHC14, CPEB1, CREBBP, PCDHA1, NAV1, MED12L, PCNX1, S1PR1, DMD, ELL2, CDK19, PALM2AKAP2, MEX3C, SRSF1, CACNA1C, UBE2G1, KPNA1, NHS, DLC1, PANK3, LAMC1, RAPGEFL1, RAPH1, MTMR12, ZEB2, COL4A1, PARD6B, KLF3, PLXNA2, BAZ2A, FMR1, NBEA, TP53INP1, ADAMTS18, NAV3, PCDH10, IKZF4, PCDHA8, WIPF1, IGF2BP1, PRKAA1, RNF44, RBM47, IKZF2, CBL, TET3, SOBP, FXR1, MEX3B, MEIS2, HNRNPF

Column: NIHMS71696-supplement-Supplementary_Tables.xlsx-Supplementary_Table_19-Unnamed_4
Caption: 287 and 665 CIS from the PSB and PISB skin tumors (Table 1 and **Supplementary Tables 1-7**)
Genes (23): TNRC6B, ZNF148, CNOT6L, ELL2, CUL3, TNPO1, MBNL1, CDK6, CREBBP, HNRNPU, AFF4, FAM168B, PIK3R1, FOXP1, BAZ2A, NFIB, DYRK1A, CHD9, LPP, PCDH10, DDX6, CELF2, TBL1XR1

Column: NIHMS71696-supplement-Supplementary_Tables.xlsx-Supplementary_Table_19-Unnamed_5
Caption: 287 and 665 CIS from the PSB and PISB skin tumors (Table 1 and **Supplementary Tables 1-7**)
Genes (120): HNRNPF, CLASP2, CSNK1G3, EFNB2, EPS15, PPP2R5E, FOXN3, RPS6KA3, FXR1, SMAD4, BMPR2, PIK3C2A, AAK1, LPP, JARID2, STK39, MRPS25, ATRN, UBE2W, UBE2G1, FRS2, NUFIP2, ZFHX3, NPTN, DYRK1A, RNF38, MTMR12, MED1, ELF2, FMR1, TET3, DLG2, MRTFB, TBL1XR1, ANKIB1, SPOPL, BAZ2B, PPP1CB, RBM47, IKZF2, RYBP, CNOT6L, NFIB, ZNF609, SLC4A4, ARHGAP12, CEP350, ADIPOR2, RCOR1, BTBD7, TNRC6B, TNRC6A, RC3H1, RICTOR, MIB1, AFF4, NLK, HELZ, AFF1, SBF2, TANC2, CUL3, KPNA1, TNPO1, EPC2, TGFBR2, FOXO1, PIK3R1, CNOT2, FBXW11, ARHGEF12, BRWD1, CPEB4, ATXN1, WNK1, MGA, NR2C2, USP47, SERBP1, OTUD4, CSNK1G1, CHD9, FNIP1, MAP2K4, ELL2, TANC1, CELF2, PHF21A, DDX6, MBNL1, CYLD, ABL2, ARK2N, MIER1, NBEA, CLCN5, VGLL4, FOXP1, TRPS1, MECP2, QKI, MAP4K4, ZFYVE9, NFAT5, TENT4B, GATAD2B, NCOA1, RANBP9, FBXO33, CBL, CLOCK, PTPRD, ANKRD13C, RAP1B, CREBBP, ZNF516, SAMTOR, HS2ST1, DICER1, ZNF148

Column: NIHMS71696-supplement-Supplementary_Tables.xlsx-Supplementary_Table_19-Unnamed_6
Caption: 287 and 665 CIS from the PSB and PISB skin tumors (Table 1 and **Supplementary Tables 1-7**)
Genes (18): CREBBP, DYRK1A, ELL2, DDX6, TNPO1, CELF2, NFIB, CNOT6L, CHD9, FOXP1, ZNF148, LPP, TBL1XR1, PIK3R1, TNRC6B, AFF4, CUL3, MBNL1
